Paper: PMC7821166 (part 3 of 3)
Source: Rummagene, which extracts columns of genes from supplementary tables. Genes are given as human symbols even where the study used another organism, and not in the table's order.

Column: Table_1.docx-0-Gene
Caption: since these samples were not processed for RNA-seq studies. Primer sequences are provided in **Supplementary Table S1**  Click here for additional data file
Genes (7): CCL5 LYN IRF1 IL7R GAPDH INSIG1 STAT1
